Paper: PMC9866322
Source: Rummagene, which extracts columns of genes from supplementary tables. Genes are given as human symbols even where the study used another organism, and not in the table's order.

Column: ijms-24-01079.nxml--Technique_s
Caption: showing promising results in predicting responses to treatment and patient survival in CM patients (**Table 2**)  Prospective applications of anatomical and molecular imaging techniques in dermato-oncologyRCMFCMMPMOCTRCM/OCTHFUSTPIMRINIRSPECT/CTPET/CT
Genes (6): PLXNA2, NOL3, CYREN, NOC2L, TPI1, MTLN
